Paper: PMC8831564
Gene lists read by software from the paper's tables and supplementary files (Rummagene). Names were converted to human gene symbols, whatever the organism studied; row order is not kept.

Column: 41467_2022_28421_MOESM6_ESM.xlsx-Sheet1-Unnamed_4
Caption: by GPL570. Ultimately, 109 signatures (including mRNA and lncRNA signatures) were enroled (Supplementary Data **4**)  Supplementary Data 4
Genes (619): HDC RORC LYN TNFRSF19 TPM1 GADD45B SFRP2 UCN3 SLC4A4 OSBPL9 LRRC8A BMP5 LAMC2 SRD5A3 AMACR FUCA1 ADA DDTL ADGRL4 SMAD4 PTRH1 ZDHHC21 INHBB NAF1 ENDOU CRP CD55 PHF20L1 S100A3 ENPEP SDCBP GJA1 CD22 CISH ELL3 LPCAT1 MAGEA1 PSPC1 QRFP NOVA1 EIF4A2 LRP2 SHC1 MMP1 CLEC16A CCL3 PTPN3 COL3A1 MIPEP SLC27A3 HSPA8 SEMA3D POLG MMP12 ALOX12B GLP2R IL36R ATG4B PAOX OBSL1 ACTG1 FLOT1 OAS1 TMEM270 ISY1 CCL19 PTGES3 SLCO4C1 SCG2 AVPR1B ALCAM MC1R CCL18 NPR2 HAMP SMC1B RPS6KA1 AGAP2 MCM4 BMP4 PABPC1L JAG2 IL27 FBP1 KICS2 JDP2 DACT3 SFRP1 SCTR TDRD6 HSP90B1 FDFT1 KLK10 CEBPB IL7 PEX3 IL15 KYAT1 DDIT4 FRMD6 PPP1R15A ALKBH5 CCNE1 CCNG1 NVL TP53 SPAG4 FASLG KRT85 GPR15 P4HA1 CCL22 XDH CXCL8 IL1A CCL24 TMCO6 CCL5 SH3BP2 CCL20 MID1 IZUMO2 ECM1 TUBA1C ITGB1 BLACAT1 PTEN XCR1 PCSK1 SYP MTMR7 GZMB RPL3L HSPB1 PLCE1 POU4F1 ATG5 PAEP RHOC DUOX1 BCL6 IGF2BP3 ACOX1 MPC1 GCNT2 CCL8 CRLF1 RETNLB SPG7 CXCL1 ALOX15B MLH1 RPP14 LRRC59 CCL28 PAFAH1B3 HMGCS2 MCHR2 BNIP3L SLC38A9 NGF SKAP1 HEYL PCSK5 POMT1 PDE6B PMCH ACVR2A ANKRD16 SEMA3A OXTR TAGLN TM4SF4 DPP7 ORM1 PRPH ENOPH1 MDM2 DDX52 LIF LGR5 LEF1 GPC1 SEZ6L2 ATG13 ACAA2 SFTA2 S100A2 PEA15 HAX1 ACADL INPP4B CLU AGMAT AKR1C4 OLFM4 KIF13B CAPN2 VEGFA BCCIP ANGPTL5 CTNNB1 ACSL1 DNAI4 KLC4 NOPCHAP1 ATG16L2 CPXCR1 RNF113A LEMD1 TMPRSS2 SEMA3F EPHB2 CYP2D6 CXCL5 CCNB3 VIM KRT6A SCD FLT3 CYB5R3 EFEMP1 MVD CDH6 NAT2 STC2 MAPK9 PLA2G4D CERS6 EGFR SNCB GSR TNS1 EPHA8 SHOC2 SERPINE1 CCL2 ART5 SLC10A2 PLAU PDC PPARGC1A CDK1 DUSP21 AOC2 ACTA2 KCNE4 FOXD4 RPS25 ZNF426 HS2ST1 SLC6A1 PHAX SEPHS1 DNAJB1 TERF2IP RLN3 MAL DMBT1 BID PSMD3 PIGR CAPRIN2 JUP CS FAM221A GRSF1 PFDN6 GLDN VAMP7 HDLBP KRAS MCMBP CCAR2 ZC3H12C AGPAT1 PRELID2 MPHOSPH6 TENT5C ERO1A S100Z MAGEE1 PODXL THBS2 CXCL10 SORCS2 DENND6B RNASE7 TG CCL4 SPHK1 ALPP CD1B CIMIP2A FSTL1 GSPT1 PRR14L AK2 GAST VGF WNT11 SRC CDKN2B ITGA5 RRP1B STC1 GABRA3 CYP24A1 BCAT1 UGT2B17 GPD1 NRG1 WNT5A SIX4 METTL2B TIMP1 AMH IKBKG MINPP1 IGFBP3 ALDOB SPIB TGFBR2 RBCK1 NOTCH2 CAV1 HOXC6 PIK3CA LRRFIP2 RPS6KB1 TM4SF1 CCL21 ACOT11 INHBA ACOT8 HES6 F2RL1 OSBPL3 UCN TRIOBP INSIG2 CMPK2 S100A14 VTN MEST TFAP2C NCOA7 R3HDML DAPK1 FCER2 LRTM1 GABRR2 FKBP1B LAMP5 USP14 MSH2 PTRH2 ADIPOQ PLOD3 ASB2 CYP2S1 PAX5 POLE TRAF3 NUP62 KIF26B SMIM31 ENPP2 LIPG TRIP13 GPRC5B MFN2 PLXNB3 GPX3 S100A4 FGF19 PSME1 PRKDC UBAP2 UGT2A3 FAM117B NOS2 CDS1 FN1 CDC25A GTF2A2 SLC4A2 GAS6 MRPL35 RPN2 GABRA4 PLAAT3 FASN PLIN4 CLCA1 MAP4K4 CTSD APC MRPL52 YWHAB KIF15 LPGAT1 PGM2 C5AR1 CD36 PNPO TTC22 RASGRP2 EPHB3 TUBB2B SIGLEC7 RHNO1 PLP1 PKM CXCL11 COL1A2 CSNK1A1 DAPK2 DENND5B TNFAIP8 CSGALNACT2 ULBP2 DST CXCL13 LECT2 LEP YTHDC2 PLOD2 IL23A LRPAP1 CXCL9 PMM2 EPHA6 SLC2A3 NLGN3 DUSP18 CBLN2 SPP1 GNPDA1 LCN1 AOC1 DGKB ABCA1 PTPN14 CT45A1 GJB6 GPD1L LTB4R HCFC1R1 ADNP2 CELF4 ATAD2 NT5E ACOX2 JUNB DTX3L ESM1 NUP50 PTGDR2 NR3C2 ITGA3 DCBLD2 ZFPM2 EEF1A2 LDB3 GDF15 ORAI3 CD109 NHP2 CD177 PHYHIPL CXCL2 CD2 MBTD1 MYH2 GPX2 CXCL3 PROK1 MTUS1 VIP SFRP4 BLMH GNAI3 EREG GSTM2 STMN1 GPR15LG SOX17 MPO SIRT1 PNLDC1 CLPSL1 MSLN PLK1 TACSTD2 PGR ZBTB44 GFRA4 CDKN2A NOX1 MRPS18C WWTR1 PTGDR DNAJB9 SLC1A5 PABPC3 AP5B1 ACSL5 IMPA2 NPFF NDRG1 PTGDS PTPRB PUS7 DOCK2 FTCD ACTR3B ABCC4 TDRD7 TP63 IRF1 BEX4 CHDH TERT NEK4 CASP1 ABCD4 ADCY5 FGFR4 CAV2 ZC3HAV1L ILK TNFRSF11A LAMA2 CDC25C CDC20 DKK1 LCA5 MAT1A NGFR PRICKLE1 PDE1B CPT1C NHLRC3 CPA3 THBS1 FGF2 UVRAG DUOX2 LAYN PLCG2 DPYSL3 PEX14 CASP6 NFATC1 MSH6 PCOLCE2 GSTM5 SGPP2 LARS2 DACT1 POSTN SLIT2 LUZP4 RAET1E ZBTB34 TGFB1 CPT2 FGF11 IL20RB DRD4 NTF4 NOX4 MAPKAPK3 DLC1 FSCN1 AXIN2 RBP1 CUBN NFE2L3 IL1R2 PPIP5K2 SOWAHA CXCL12 FABP4 SPOCK1 PGPEP1L COX17 CR2 FLNA MMP9 PTH1R BRCA1 BATF S100A10 NPR3 ULK3 LIMK1 SCGB2A1 DKK3 OGDHL ITPRIP FOXM1 CCNB1 TCL1A RAB3B ENO3 ELL CAPN10 FGF18 HCRTR1 PNPLA4 CD19 CTSL SERPINA1 ULK1 IGFBP2 UTS2 SAV1
